Paper: PMC11838334
Source: Rummagene, which extracts columns of genes from supplementary tables. Genes are given as human symbols even where the study used another organism, and not in the table's order.

Column: media-2.xlsx-Suppl_Table2_FACS_sorting-Supplmental_Table_2_Flow_cytometry_antibodies_for_sorting_pre-B_cells_from_primary_patient_samples
Genes (7): CD38, SPN, CD24, CD19, PTPRC, MME, CD34
